Paper: PMC13721549
Source: Rummagene, which extracts columns of genes from supplementary tables. Genes are given as human symbols even where the study used another organism, and not in the table's order.

Column: 13059_2026_4198_MOESM5_ESM.csv--Cytotoxicity_Gene_Set
Genes (26): CCL4L2 CD160 CLIC3 EOMES FGFBP2 GNLY GZMA GZMB GZMH HOPX IL2RB KIR2DL3 KIR2DL4 KIR3DL1 KLRC1 KLRC3 KLRD1 KLRF1 NKG7 PLEKHF1 PPP2R2B PRF1 PTGDR SH2D1B TGFBR3 ZNF683

Column: 13059_2026_4198_MOESM5_ESM.csv--Innatenes_Gene_Set
Genes (80): ADAM8 C1QBP C3AR1 CALR CCL3 CCL3L3 CCL4 CCL5 CCR7 CD160 CD300A CD74 CMKLR1 CX3CR1 CXCR1 CXCR2 CXCR3 FCER1G FCMR GNLY GZMB HLA-A HLA-B HLA-E HLA-G IFNG IL23A IL6R ITGAM ITGB2 ITK JAML KIR2DL4 KIR3DL1 KIR3DL2 KLRC2 KLRC3 KLRC4 KLRC4-KLRK1 KLRD1 KLRG1 KLRK1 LGALS3BP LSP1 LYN MICB MMP28 MSN MYO1G NCR1 NCR3 PRDX1 PREX1 PRF1 PRKCA PTK2B RAB27A RAC2 RPS19 SH2D1A SH2D1B SLAMF7 SPN STAT5B STK10 STX11 SYK TAP1 TBX21 TCIRG1 THBS4 TNFSF14 TRAT1 TUBB4B TYROBP VAMP7 VAV3 XCL1 XCL2 ZAP70
